Paper: PMC12005228
Source: Rummagene, which extracts columns of genes from supplementary tables. Genes are given as human symbols even where the study used another organism, and not in the table's order.

Column: mmc5.xlsx-Sheet1-Gene_name
Genes (996): RDH10 SPP1 RRAS2 PTBP1 CPZ PCSK6 HSD3B7 ABHD5 ALB NUCB2 CYB5A SYTL4 GDI2 TGFBI HID1 PRPS2 ANXA3 SDC4 MRC1 LYN TMED3 COPG1 MFGE8 ATP13A4 RPS7 TMEM120A HEBP1 LRRC8C FGG GAS6 RPS28 RPL31 RPL11 PPT1 ITFG1 DCD IFI27 LDAH SYTL1 CAPS PSMC4 CD46 LDHB DHRS7B PLBD1 CTNNA1 AFF1 F3 NAPG SLC31A1 RASAL1 SFRP1 PSMD12 TMC4 CYB561 MVP DNAJC5 ENO1 LRRC59 SIRT2 TMEM205 EIF4A1 AZGP1 SULT1C4 VARS1 CFTR UGP2 MPDU1 SQOR NDRG2 RARRES1 SLC2A3 TRAM1 RIT1 CSN2 TMEM263 CHMP6 PTGES3 TMED9 PRXL2B ALOX12 TACSTD2 CD36 IGFBP3 GNB4 RTN4 APH1A RAB21 BCL2L15 VPS37B AGPS FN1 PNPLA3 ATP2B2 MVK DEFA3 CCT2 PRDX1 DNAJC12 CSNK1A1 PRTN3 TMED10 CEL CANX PPP2R1A RPL13 ANKRD22 FLNA PSMD3 S100A8 RPS23 GPX3 ELANE MUC15 RPL14 FOLR2 PRKCSH TNC HMGN2 APOC1 CD80 PDZK1IP1 LARS1 UFL1 CLPTM1 SCAMP2 ARL8B EPPK1 PAFAH1B1 ERLIN1 BSCL2 STT3A EIF5A IDH1 C4B PTPRJ LPO GK5 GP2 EPHX1 ATP6AP2 CAPZA1 RAB5B UBE2G2 CD44 SELENOF ANXA1 RPL8 CISD2 CDH1 S100A16 CLIC4 TTC39C PIP IMPDH2 QSOX1 RPS17 EIF3J GSN RAP1A MANF UBE2L3 APOC2 MYL11 RPL28 RPL9 LCP1 SELENBP1 ERGIC1 NCLN WARS1 RAB14 RAB32 LIFR SEC62 DSC1 CCT7 PLSCR1 CALM2 ADAM9 HSD17B7 LASP1 ACTR1A CLEC3B CRP RAB27A RHOU GMPPA CDC42 AP1S1 HLA-DRA ERP29 KTN1 SAA1 CLINT1 AIFM2 SLC5A1 EIF2B1 RPS8 BPIFB1 PLIN3 NSF PSMD1 DLST CDC37 MYOF DSP GGT1 IGF2R PNPLA2 DDRGK1 MTDH MAGT1 PRKCD TCN2 ANGPTL4 PLG ACE C4BPB RAB43 LBP ERP44 PLSCR4 FBH1 GMPPB PROM2 HSP90B1 MTM1 DECR2 CAPN6 DCXR CD5L GLUL SEC61B RAB8B ANXA2 YIF1A RAB10 DPYSL2 ACACA TMT1A RRBP1 MYH1 CYB5R3 ALG5 RPL21 DHRSX PFKL RAP1B ACTG1 SLC1A5 HSPA5 FOLR1 PTP4A2 RAB22A SLC28A3 ENG SLC36A1 GSTK1 CD109 CA3 CST3 SLC11A2 GAPDH STX7 ARHGDIB B2M SLC6A14 SPINT1 MARCKS ARL4A ATP5F1B PHGDH GMDS ATP9A APOA1 LOXL4 ADNP ANPEP TAP1 CALU COL1A2 PA2G4 ALDH1L1 KCTD14 ACTN1 SAA2-SAA4 MUC4 PPA2 STUM C4A SERPINB6 GSTP1 ATP2A2 ALDH3B1 RER1 PDXK PGK1 ARCN1 VTN FLOT1 EIF4G1 RPL3 RPL19 A1BG HIBADH SNAP23 NSDHL ACAT2 TRIM52 ABCG2 EPRS1 ALPL RAB11B DSTN RAB7A CKM MVD YWHAE SYPL1 CFL1 ACP1 ASPH PARK7 IQGAP1 HRNR NPNT CNP S100A13 PGRMC2 EEF1A1 F2 SEC61G USP14 CPNE1 SND1 CD177 NOMO3 GNAS TKFC SEMA3C CYBB GLIPR2 PIGR RTN3 RP2 HSP90AA1 GGH CIB1 TMED2 ARF4 ANXA5 ALDH9A1 UQCRC2 GALM GNG10 CCT8 ACSL3 TMBIM1 P2RX7 JCHAIN CEMIP2 GALK1 ALDH1A3 APOH CLU MPO TLR2 BPI SMIM1 LANCL1 MYH9 ZMPSTE24 ACTB SPCS2 SEC22B LPCAT1 PLP2 SURF4 SDCBP PSEN1 SEC61A1 RAC1 EIF2S2 ARRB1 RPL18A SOSTDC1 PTHLH SH3GLB2 OCLN ATL1 SERPINA3 KPNB1 SCARB1 ZDHHC20 HBA2 TUBB4B STK3 OTUB1 ZG16B DDOST FLNB ATL3 RDH11 ACO1 ALDOA EEF1G ECM1 GOLPH3 JAK1 IGL ENPP3 ACADVL UFM1 MUC1 PPIA PHLPP2 EZR GNA14 EIF3H SPOCK3 ST13 CCL28 CDC50A SYT4 TMED4 MYDGF PDCD4 NAALAD2 UBE2M SLC5A9 CIDEA GIPC2 LRP2 SEC13 PDIA4 CHRDL2 C4BPA SNX5 PSMA7 RPL32 MYO1D MELTF NDRG1 CAPN5 SWAP70 PODXL FLG OSBP MYL12A PSMC1 NMNAT3 PSMD13 CPTP RPS3A LMAN2 RAB35 FASN S100A7 CAD CAT AGR2 FLOT2 RARS1 QARS1 TBC1D24 CCT4 GOLGA7 PACC1 EHHADH CXCL2 UBA1 EIF2S3 FKBP4 RAB6A PADI2 EIF3B RPL17 PDIA3 DNM2 PLOD1 ELOVL1 RHOB AP1M2 DAD1 VNN2 MBLAC2 ARFGAP1 MOXD1 VAMP8 SH3GLB1 ACSL4 CRIP2 MSRA ACSL1 TGOLN2 SPCS3 HLA-DRB1 STXBP6 SEMA7A FDFT1 ATP6V1A HSD17B10 SERBP1 EBP PCYOX1 SCCPDH TMEM171 ADGRE5 PTP4A1 HSPA1A DHRS12 SBSN KARS1 CAPZA2 COASY ACTR1B YARS1 FAF2 PLIN2 SCPEP1 GANAB RPS21 TUBB PGM1 DNAJB11 H3C1 S100A9 PKM DARS1 RDH14 RPS2 AK1 RPS5 YWHAQ YKT6 CRISPLD2 CHMP4B MYO1C RAB8A SLC39A8 APOA4 TXN RPS12 ARF5 LPCAT3 MACROH2A1 NHERF1 RPL12 SEL1L SIL1 LRRC26 UBXN4 OLAH F5 LMAN1 HSD17B4 ADH5 IST1 GPN3 DNAJC3 CRISPLD1 SEMG1 DCTN1 DSG1 ENTPD3 RHOF CAPG MTHFD1 ACTN4 ADCY3 THY1 TGM2 HACD3 AUP1 DNAJB9 RAB3D CFHR1 LRRC47 AP1B1 NAPA GPX4 LTF SERPINA5 RCN2 TPRG1L ACOX1 SACM1L G0S2 GNAI1 LGALS3BP RAC2 STOM DMBT1 PLD1 ACACB FCGR2B MT-CO2 GNB1 GNA13 ATP5PO RPL5 RHEB AARS1 CFH CLTC CLIC1 TMED5 HBB PSAP POSTN APMAP ALOX15 RPL27A STEAP4 HSPG2 TLN1 ARL15 RAB5A TCP1 B4GALT1 RPL10 DNASE1L1 ATP1A1 TMC1 F10 SNAP29 ARHGAP18 CTSD FGB S100A12 ACTR3 SEC11C DCTN2 RPS11 ATP6AP1 PGRMC1 GFUS PRSS8 CD14 PROCR TNFSF13 CD79A PDCD6IP SYNCRIP CSN1S1 SDS PCOLCE2 SH3YL1 SLC44A2 NCF2 ABCE1 THBS1 YWHAG TPM1 RPL4 COPA BTN1A1 PGAM1 MYL6 VDAC1 CCT5 DOT1L AGPAT4 ACTA1 NANS ATP6V1B2 EIF3L RPL10A ECHDC1 HM13 APOA2 LYZ CLTB ALDH1A1 CSTB CD47 PSME1 SQLE CD55 RAB18 GPAM GFPT1 FBXL20 AKR1C3 FARSA FAM114A1 MDH2 RPS27A AKR1A1 RAB3C NACA TMEM245 CLTA MDH1 BSG CA6 PCBP1 CD59 DNAJB1 NPTN GNG5 HADHA GULP1 PGLYRP1 SNX1 SAR1B TPM3 FLG2 RAB29 PRDX4 COX5A RPL36 RPS18 CAPNS1 GPD1 SERPINB1 HSD17B11 CHID1 NAMPT THEM6 BSPRY FGFBP1 DYNC1H1 ESYT1 SLC29A1 LCN2 MGST1 SLC16A1 LALBA DGAT1 ITGAM CUL3 CCDC47 CAP1 SNX3 FABP3 MYH14 RPS10-NUDT3 TMX1 PSMC2 EEF2 RAB24 HP RPL30 RPS19 GDI1 EPCAM RAB1B VAMP3 ZDHHC14 RHOG FTH1 RPL7 EHD1 APOD HIBCH TC2N SMPDL3B ARHGDIA HMGB2 PITPNB CTSS LYPLA2 ABCC8 VAT1 LMNB1 GLTP DNAJB2 COPB2 GLRX SLC7A4 AZU1 GC GIPC1 PPIB PTPN1 CEACAM1 XDH NT5E EIF2B2 PLIN5 HINT3 INPP5A TNFRSF11B MUC16 CACNA2D1 LSS UBL3 CAPN1 OLFM4 SLCO4C1 ATP6V1E1 AOC1 RPLP1 KCNMA1 CHP1 CD81 PFN1 EHD4 DHRS3 CKAP4 PRSS1 ATP13A3 RPS9 PCBP2 EIF2S1 APOE GNA11 PEX11B ARF6 YWHAH TIMP4 RAB1A EIF3E SDC2 ESD PGD CAPZB CAB39 RPS16 RAP2C ACLY CNTFR PHPT1 PRDX5 AKR7A2 PEBP1 HSD17B12 CALML5 CNPY2 RPL24 ARPC2 LRRC8A TPM2 TPD52L2 SPRR2G SRP54 MBL2 TECR MFSD6 C3 SERPINC1 EIF3I CNDP2 SSR4 ATP13A1 AGRN CBR1 EEF1D H3-7 SEC63 ATP6V0D1 RPLP2 TLR4 CPNE3 EIF3A DPP4 ETF1 S100A14 CDK5RAP3 DHRS1 HSPA6 MARCKSL1 CALR DHRS7 ARL6IP5 PSMC3 TMEM214 CHMP4A RPL22 SCP2 MYL1 STX3 SFT2D2 GNAI3 CASP14 SGPL1 RPL15 RAB2A RNH1 MOB1B LPL RPS13 CHMP2A CYBRD1 SUN2 GPC1 RPLP0 NUS1 ANXA6 STX19 GNAI2 SAR1A RAB6B LRATD2 SQSTM1 SLC28A2 DYNLRB1 DNAJB12 MYH2 DPYSL3 TM9SF2 RPS27 BLVRB NME3 SRP68 ITGB2 ANXA11 AGT PLA2G3 PSMD2 LIPE SELENOP RPS3 AMY2A COL1A1 SLC34A2 SACK1F PLLP NCSTN RNF141 STXBP1 PLP1 CMPK1 FARSB S100A1 EIF3C RPL18 RPL23 STXBP2 LRRFIP1 CLDN3 RRAS OSTF1 SERPINF2 DHCR7 TPM4 FGA CSTA GLRX3 YWHAZ IFI27L1 TMEM63A ACOX3 HNRNPU GALE ADGRF5 VPS35 RAB25 BMP1 RPL13A RPS14 FIS1 TTR SELENOM ATP6V1G1 RPSA GNAQ CHI3L1 PMM2 SRPRB MYO6 CAPRIN1 HAPLN3 RPS6 SSR1 SLC3A2 ALDH2 ADGRG6 IGFBP2 DYNLL2 VIM CMTM6 GNB2 GPAT4 MLEC ERO1A VAPB ANXA4 TKT RPS20 ACSS2 EIF1 HSPB1 PDIA6 ATP5F1A CRABP2 RPN2 PRDX6 EIF3F PRKRA LEFTY2 ANXA7 GNG12 TANK

Column: mmc6.xlsx-Sheet1-Gene_name
Genes (925): MAGT1 APOH CD36 SEC61G CEL CIDEA MUC15 TMEM263 UQCRC2 ELANE GLRX HADHA SLC7A4 DCD ANXA11 RASAL1 EIF1 GLIPR2 CAPG TMED5 OTUB1 SYTL4 AKR7A2 PCBP1 LOXL4 TPM1 F10 ATL3 RPN2 CD14 PSME1 BSG EPCAM RTN4 FOLR2 CLEC3B EIF5A PLP2 PKM SMIM1 RAB43 PLSCR1 VAPB DDRGK1 MYO6 F2 PAFAH1B1 TNFSF13 CD79A HP PFN1 CPTP GSTP1 PSMA7 MACROH2A1 RRBP1 CASP14 DYNLL2 PRSS8 PACC1 CYBRD1 ERLIN1 DDOST TRIM52 LPCAT1 CD44 NCSTN GMPPB FCGR2B MUC1 RNF141 CCT8 IGFBP2 UBA1 ADGRF5 PPP2R1A ALPL GPD1 RAB8B OLAH MYL6 TM9SF2 RARS1 SYTL1 THY1 ANXA2 C4B C4A PRKCSH PCSK6 RHOG TMEM245 DHRS3 DHRS1 UGP2 IFI27L1 SGPL1 MYH14 CRISPLD1 SLC36A1 COPG1 SERPINA5 HLA-DRA CKAP4 PPA2 ADNP ENPP3 CMTM6 DNAJC5 PMM2 HACD3 GNAI3 RAB32 MYH1 TCP1 ATP9A TIMP4 GANAB SDS ITGAM RAB25 SERPINF2 FGB YIF1A GIPC1 ANXA6 AGRN CLTA SBSN DHRS12 EIF3F TAP1 AUP1 HSD17B12 ERP44 RAB11B GNA14 PTGES3 ESD ATP1A1 TXN AOC1 GSTK1 EPPK1 IGF2R LSS EIF3H PHLPP2 SERPINB6 CSN1S1 DNAJB11 SSR4 CISD2 EIF3E FLOT2 CDC42 LRRFIP1 F3 PADI2 VPS35 PGM1 CD177 SELENOP ATP6V1E1 CCT2 CEACAM1 ABCG2 GNB2 DNAJB9 CHP1 CAPZA2 S100A14 ANGPTL4 SACK1F HSPB1 ANXA4 C4BPA NPTN S100A13 NACA COPA CTNNA1 CDK5RAP3 RRAS G0S2 ALDH9A1 ANXA5 RHOB CAPS ATP13A3 MSRA CYB5A SEC22B RDH10 APOC2 ITGB2 CSN2 SELENOF DCTN1 GOLGA7 CSTB APOA1 TGM2 SYT4 CAPZA1 EHD4 STUM PA2G4 SQOR PTHLH RAB10 ALG5 CHMP2A OLFM4 RPL15 GK5 STX19 QARS1 PLSCR4 DSG1 GNG12 ATP5F1A SELENBP1 RAP1A AK1 MOB1B USP14 PDCD4 ACTN4 PNPLA2 SEC62 OSBP TTC39C RAB6A NME3 PRXL2B ARRB1 PARK7 ATP5F1B ALDH1A3 ADH5 MFSD6 STXBP2 HEBP1 RPL10A MYH2 CCDC47 CALR CALU IQGAP1 MYOF STOM ATP6AP1 CRISPLD2 LEFTY2 ZDHHC14 SCAMP2 PIP SEMA7A TMED4 S100A7 PRTN3 BPI ARHGDIA RPS27A RDH11 SLC16A1 ANXA1 ENTPD3 VAT1 CA3 RAB14 TECR CYB5R3 POSTN SPCS2 ARF6 PLD1 MYL11 TMEM63A RAB8A CAB39 ENG CFL1 TMED9 NAALAD2 ANXA3 PNPLA3 LDHB OSTF1 LRP2 LRRC8C AP1B1 GPC1 DLST KCNMA1 MARCKS RAP1B NPNT YKT6 GLUL NAPA MARCKSL1 PROM2 RPLP1 CANX TBC1D24 MYO1C LPO VARS1 DARS1 PRKCD RCN2 DOT1L ADGRE5 CHMP6 IGFBP3 SH3GLB2 SLC44A2 CLIC1 TPM3 SAA1 ATP6V0D1 PTPN1 TTR AGR2 UBXN4 LYZ EIF2B2 LGALS3BP MVD RAB2A HINT3 RHOF AGT CCT5 ACADVL UFM1 CPNE3 PPIB PPT1 WARS1 FLG2 EEF1G S100A12 RPS27 PCOLCE2 ATP2A2 APH1A FKBP4 HNRNPU MVP AKR1A1 CD47 RPL19 CTSS SLC3A2 ETF1 RPL24 OCLN TPM2 GLRX3 ACO1 RAB21 HSPA6 STK3 FGG HSP90B1 XDH S100A9 ABCC8 CDH1 TPRG1L ECM1 CRIP2 CMPK1 ALB SELENOM CLINT1 TMEM214 TLN1 PRDX1 THBS1 TMED2 B4GALT1 STEAP4 RPS14 MOXD1 CD81 RAB5A DSC1 ALOX15 GULP1 UBE2G2 ACSL1 PLIN3 TMX1 GNA11 CLTB GNB1 NOMO3 ACTR1A H3-7 AZU1 LRRC8A PSMD12 RAB18 GALE CD55 SEC13 NDRG2 AP1S1 TANK RDH14 NAMPT RAC2 GIPC2 ZDHHC20 AMY2A DHRSX NSF RHOU GLTP ASPH CFTR ACP1 ERP29 HSD17B4 PDCD6IP EZR LRRC59 EIF3B FARSA CAPN5 A1BG CNPY2 SPINT1 SIRT2 MYL12A SDC2 GNAQ RIT1 HAPLN3 GAS6 ATL1 RAB1A LMAN1 PRSS1 ACLY ATP13A4 C4BPB ARPC2 EIF4A1 SCPEP1 MPDU1 AZGP1 RAB35 PEBP1 RRAS2 FDFT1 DPYSL3 MT-CO2 TKFC LARS1 SQLE CSNK1A1 ALDH1L1 RPL22 ERO1A LIFR ATP6V1A SDC4 TGOLN2 MBLAC2 CSTA ARF5 COX5A PLIN2 GNG10 ACOX3 GSN CHRDL2 TNFRSF11B MDH2 PRKRA TMC4 ADAM9 CHI3L1 SLC6A14 PCYOX1 ATP6AP2 RPS10-NUDT3 STXBP6 ACOX1 IST1 EEF1D ESYT1 ALDH3B1 ATP13A1 APOA2 RAC1 APMAP ALDH2 GMDS LYPLA2 DHRS7 KCTD14 RTN3 PSAP LDAH LRATD2 MFGE8 VTN SCARB1 TPD52L2 ZG16B PDIA3 ACTB ADGRG6 DECR2 PLLP TACSTD2 MELTF HID1 PTBP1 JCHAIN PRDX6 CYBB PROCR AP1M2 CALM2 APOE ATP5PO SERBP1 ATP6V1B2 NANS UBL3 SYNCRIP GNA13 GDI1 PLP1 GPAT4 GGT1 FGA VIM EIF4G1 TCN2 CD5L PDIA6 LANCL1 ELOVL1 TUBB4B STX3 IMPDH2 BSCL2 SLC28A2 SH3GLB1 PGRMC2 ZMPSTE24 CTSD SERPINA3 ANKRD22 LPL GNAS DHRS7B FARSB EIF3L SNAP29 CYB561 SEC63 ACSS2 GPX4 VPS37B BLVRB FIS1 CCL28 STT3A TRAM1 SWAP70 SERPINC1 VNN2 TGFBI RAB22A YWHAH GNAI2 ABCE1 APOA4 MDH1 PLBD1 SRPRB ANPEP NAPG GFUS DYNLRB1 MTHFD1 LTF NUS1 FN1 CD59 CD80 MLEC CDC37 CAP1 B2M CXCL2 EEF1A1 GNB4 LALBA ATP2B2 GPAM CRABP2 RAB7A GMPPA EHD1 S100A8 ARFGAP1 MTDH HLA-DRB1 NMNAT3 HBB TNC SEC61A1 TC2N PCBP2 PTP4A2 RARRES1 MPO DNM2 PITPNB PGAM1 CLTC GALK1 LMNB1 DNAJC12 DNASE1L1 DGAT1 SLC2A3 CPNE1 F5 RAB6B FBXL20 SLC39A8 SDCBP PLOD1 AKR1C3 UFL1 NCLN PRDX5 VAMP8 FAF2 GP2 CPZ ALDH1A1 CAPZB CAD SLC5A9 TMBIM1 SLC11A2 EIF3J SAR1A COL1A1 JAK1 SEL1L PIGR LCP1 SRP54 SNX5 DNAJB1 ARL6IP5 DYNC1H1 CAT INPP5A NDRG1 PGRMC1 STXBP1 FLG ARCN1 YWHAE GGH ALDOA RHEB SNX3 PTP4A1 ENO1 ACTR3 SERPINB1 TLR2 DNAJC3 CHMP4A TUBB MUC4 AIFM2 FAM114A1 SCCPDH CLPTM1 SAA2-SAA4 ATP6V1G1 SND1 DPP4 NCF2 HSD17B11 ALOX12 CACNA2D1 GOLPH3 AARS1 NUCB2 TLR4 BMP1 GNAI1 EIF2B1 CLDN3 ECHDC1 SPCS3 MANF CKM PSMD3 BCL2L15 HSPA1A SEC61B TMC1 QSOX1 VAMP3 SLC31A1 EIF3I PDIA4 ACTN1 CD109 CAPN1 SNX1 CIB1 CUL3 EIF3C PGK1 C3 CNDP2 GFPT1 FLOT1 RNH1 RAB3C APOD LBP EHHADH GNG5 FABP3 PDXK ITFG1 SSR1 ACE SFRP1 RP2 CD46 MYO1D PDZK1IP1 DCTN2 SLCO4C1 DSTN RAB3D RAB29 PEX11B SH3YL1 ANXA7 SLC5A1 IFI27 P2RX7 CAPN6 PFKL FASN GALM ERGIC1 SAR1B EPHX1 BPIFB1 CHMP4B HRNR ARHGDIB TMED3 LYN ACTR1B SPP1 CDC50A EIF3A BTN1A1 SEMA3C TMEM171 S100A1 UBE2M DMBT1 UBE2L3 KARS1 CEMIP2 ARL8B ARHGAP18 DNAJB12 RAB1B RAB5B TMEM205 PODXL MVK TMEM120A EBP SQSTM1 SLC29A1 RAB27A PHGDH RPS5 PPIA PSEN1 HBA2 SUN2 GDI2 SEMG1 CFH SNAP23 CAPNS1 ACSL4 GPX3 CCT7 BSPRY PSMC3 CCT4 MYL1 DSP PTPRJ SULT1C4 DAD1 SACM1L S100A16 FTH1 PGLYRP1 CLU EEF2 AFF1 HM13 ARL15 COL1A2 LIPE LPCAT3 GPN3 LMAN2 ACSL3 PLA2G3 NHERF1 PLG IDH1 FLNA TMED10 SRP68 SURF4 MBL2 SLC28A3 SEC11C EPRS1 VDAC1 CAPRIN1 CALML5 CHID1 TKT ARL4A SOSTDC1 ADCY3 SLC34A2 CNTFR SFT2D2 EIF2S1 FGFBP1 LASP1 YARS1 TPM4 MGST1 GC RER1 MUC16 CST3 HSP90AA1 PRDX4 FLNB RAB24 CBR1 MRC1 CFHR1 SLC1A5 H3C1 KTN1 ACTG1 SCP2 DCXR LRRC26 NSDHL IGL LRRC47 COASY TMT1A APOC1 SYPL1 HMGN2 EIF2S3 MYH9 MYDGF ST13 PLIN5 FBH1 SPRR2G RAP2C GAPDH HSPG2 CLIC4 DNAJB2 LCN2 MTM1 COPB2 SIL1 HMGB2 KPNB1 ARF4 DPYSL2 THEM6 DEFA3 STX7 FOLR1 CA6 PRPS2 EIF2S2 AGPS SPOCK3 CRP
